Paper: PMC5328859
Gene lists read by software from the paper's tables and supplementary files (Rummagene). Names were converted to human gene symbols, whatever the organism studied; row order is not kept.

Column: v1.xml-Table_1-GeneSymbol
Genes (9): WNK1, SEMA6C, YWHAZ, RALYL, CADM2, RBFOX1, LINGO2, CSMD3, VWC2
